Paper: PMC10813780
Gene lists read by software from the paper's tables and supplementary files (Rummagene). Names were converted to human gene symbols, whatever the organism studied; row order is not kept.

Column: biomolecules-14-00136.nxml-Table_1-Gene_Name
Genes (8): ACIN1 PAK1 CASP2 FGF2 DDX39B TLR4 LRPPRC HDAC1
